Paper: PMC7066250
Gene lists read by software from the paper's tables and supplementary files (Rummagene). Names were converted to human gene symbols, whatever the organism studied; row order is not kept.

Column: Data_Sheet_1.docx-3-Ensembl_code; Data_Sheet_1.docx-3-Gene_symbol
Caption: PCR and the resulting amplicons were analysed by Sanger sequencing. Primers are listed in **Table S9**  Click here for additional data file
Genes (26): TSC22D3, ABLIM1, LSM10, MTIF3, MXRA8, PPBP, CYCS, UCHL1, ARHGEF7, PLTP, DPYSL3, COL3A1, ARHGEF17, MMP7, HOXD10, TRIM31, PMM2, BLMH, NPTX2, PIK3IP1, H2BC12, MYLK, TMPRSS3, ZFAND2A, BDH1, SLIT2

Column: Data_Sheet_1.docx-5-Ensembl_code
Caption: PCR and the resulting amplicons were analysed by Sanger sequencing. Primers are listed in **Table S9**  Click here for additional data file
Genes (27): ARFIP1, MYCL, NFXL1, VMP1, ADAMTS9, RMI1, EEPD1, ZFAND4, CDA, TAT, POLR1G, IL33R, RPRD1B, GARS1, CFAP69, GNL3, DUSP5, FAM114A2, SP140L, ORC2, PPP2R2A, WDR43, SAMD4A, WDR46, DST, NR1D2, SYT12

Column: Data_Sheet_1.docx-5-Gene_symbol
Caption: PCR and the resulting amplicons were analysed by Sanger sequencing. Primers are listed in **Table S9**  Click here for additional data file
Genes (26): RMI1, ARFIP1, EEPD1, SAMD4A, WDR43, POLR1G, GNL3, IL33R, ORC2, CDA, PPP2R2A, TAT, DST, SP140L, VMP1, FAM114A2, SYT12, RPRD1B, ADAMTS9, NR1D2, MYCL, ZFAND4, NFXL1, DUSP5, CFAP69, WDR46
